Paper: PMC9334527
Gene lists read by software from the paper's tables and supplementary files (Rummagene). Names were converted to human gene symbols, whatever the organism studied; row order is not kept.

Column: fgene-13-951087.nxml--Unnamed_8
Caption: regions for CF and the name of genes co-located with each region are in **Tables 5**  Chromosome (BTA), start and end position (bp), and the number of significant and suggestive single nucleotide polymorphisms (SNPs) within the imprinted QTLs associated with carcass fat, and the SNP name, position, imprinting effect, p-value, nearest gene within 0.5 Mb and annotation of the lead SNPAnnotationOCA2NIPA1TUBGCP5IMP4PLEKHB2-HS6ST1UGGT1SAP130MYO7BINPP1MSTNSRGAP1TAFA4
Genes (13): TAFA4, OCA2, UGGT1, IMP4, HS6ST1, MYO7B, TUBGCP5, SAP130, NIPA1, SRGAP1, PLEKHB2, INPP1, MSTN
